Source: Rummagene, which extracts columns of genes from supplementary tables. Genes are given as human symbols even where the study used another organism, and not in the table's order.

Genes (154): ACTR1A AJUBA AKAP11 AKAP9 ALMS1 ANKRD26 AURKA AURKB AURKC BBS4 BIRC5 BNC1 BRCA1 CAMK2A CCNA2 CCNB1 CCT5 CDC14A CDC16 CDC20 CDC25B CDC27 CDH23 CDK5RAP2 CENPE CENPH CEP128 CEP170 CEP250 CEP57 CEP72 CETN1 CETN2 CETN3 CHEK2 CKAP5 CLASP1 CNTROB CPAP CRMP1 CROCC CSNK1A1 CSNK1D CSNK1E CTAG2 DCTN1 DCTN2 DCTN3 DCTN4 DISC1 DLGAP5 DYNC1H1 DYNC1I2 DYNLL1 EPB41 ESPL1 FEZ1 FSD1 GADD45A GDI2 GIMAP5 GLYAT GOLGA3 HAUS1 HAUS2 HMMR HSP90AA1 ID1 IFT20 INCENP KATNA1 KATNB1 KIF11 KIF15 KIF20B KIF2A LATS1 LZTS1 MAD1L1 MAP3K11 MAPRE1 MAPRE2 MARCKS MARK4 MLF1 MYO1G NDE1 NDEL1 NDN NEDD1 NEK2 NIN NME7 NPM1 NUDT21 NUP85 ODF2 PAFAH1B1 PARP3 PCM1 PCNT PDE4DIP PIBF1 PLK1 PLK3 PLK4 PML POC1A PPP2R1A PPP4C PPP4R2 PRKACA PRKAR2A PRKAR2B PROCR PSEN1 PTP4A1 RABGAP1 RANBP1 RAPGEF3 RNF19A SASS6 SAXO6 SCYL1 SDCCAG8 SNCG SPAST SSNA1 TACC1 TACC2 TACC3 TBC1D31 TEKT3 THG1L TRIP11 TTC8 TTK TUBA1A TUBA4A TUBB TUBD1 TUBE1 TUBG1 TUBGCP2 TUBGCP3 TUBGCP4 TUBGCP5 TUBGCP6 TXNDC9 UBA1 UXT YWHAE YWHAG ZNRD2
Column: pone.0062633.s007.xls-results-Supplementary_table_6_for_the_paper_Structure_and_non-structure_of_centrosomal_proteins_List_of_available_antibodies_against_centrosomal_proteins
Caption: company Eurogentech. These available antibodies are listed in Table S6. We also report in **Table S7**  Commercially available antibodies against centrosomal proteins retrieved through bioinformatics analysis.(XLS)  Click here for additional data file

Genes (112): ACTR1A AJUBA AURKA AURKB BBS4 BIRC5 BRCA1 CAMK2A CCNA2 CCNB1 CCT5 CDC16 CDC20 CDC25B CENPH CEP128 CEP57 CEP70 CEP72 CEP76 CEP97 CETN1 CETN3 CHEK2 CNTROB CSNK1D CSNK1E CTAG2 DCTN3 DCTN4 DLGAP5 DYNC1I2 DYNC1LI1 DYNLL1 FEZ1 FSD1 GADD45A GDI2 GIMAP5 HAUS1 HAUS4 HAUS5 HMMR IFT20 KATNB1 KIF11 KIF2A LATS1 LRRC45 MACROH2A1 MAD1L1 MAP3K11 MAPRE1 MAPRE2 MARCKS MLF1 MYO1G NDN NEDD1 NEK2 NPM1 NUDT21 NUP85 PAFAH1B1 PARP3 PCGF5 PLK1 PLK3 PLK4 POC1A POC1B PPP2R1A PPP4C PRKAR2A PRKAR2B PROCR PSEN1 PSKH1 PTP4A1 RABGAP1 RANBP1 RNF19A SAC3D1 SASS6 SCLT1 SCYL1 SNCG SPATC1 SSNA1 TACC3 TBC1D31 TEKT3 THG1L TTC8 TTK TUBA1A TUBA4A TUBB4B TUBD1 TUBE1 TUBG1 TUBGCP2 TUBGCP3 TUBGCP4 TUBGCP5 TXNDC9 WRAP73 YPEL1 YPEL2 YWHAE YWHAG ZNRD2
Column: pone.0062633.s004.doc-0-Protein
Caption: the CRG in Barcelona, and the company GenCust, produced clones of 138 centrosomal genes (**Table S4**)  List of the clones of 138 full-length centrosomal genes produced in this study, and their experimental characterization.(DOC)  Click here for additional data file

Genes (17): CENPE CEP135 CEP192 CEP350 CEP41 CEP89 CNTRL CROCC ECPAS ESPL1 GOLGA3 KIF20B PCM1 PCNT POC5 TRIP11 TUBGCP6
Column: pone.0062633.s004.doc-1-AURKC

Genes (24): AJUBA CEP97 KATNB1 LRRC45 MAP3K11 MYO1G NDN NUP85 PCGF5 PLK3 POC1B PPP4C PSKH1 RABGAP1 SCYL1 TBC1D31 TEKT3 THG1L TTC8 TUBE1 TUBGCP3 TUBGCP5 TXNDC9 WRAP73
Column: pone.0062633.s005.doc-0-Protein
Caption: domains from which we selected for experimental studies 65 constructs belonging to 50 proteins (**Table S5**)  Domain constructs selected for experimental studies and their characterization.(DOC)  Click here for additional data file

Genes (6): PLK1 PLK2 PLK3 PLK4 TACC1 TACC3
Column: pone.0062633.s005.doc-1-Protein

Paper: PMC3650010
